Paper: PMC11889682
Source: Rummagene, which extracts columns of genes from supplementary tables. Genes are given as human symbols even where the study used another organism, and not in the table's order.

Column: mmc1.docx-0-AKT1
Genes (29): ALK ANK3 APC ARAF ARHGAP1 ARID1A ARID1B ARID2 ATM ATR B2M B9D2 BAG3 BCAR1 BRAF BTK CASP8AP2 CBL CCND1 CCND2 CCND3 CCR6 CD79B CDC25A CDC42 CDKN1A CDKN1B CDKN1C CDKN2A

Column: mmc1.docx-0-CDKN2B
Genes (29): CHEK1 CHEK2 CLIP2 CREBBP CRK CSF1R CSF3R CSHL1 CTBP1 CTBP2 CTNNA1 CXCL8 CYFIP2 DAXX DDR2 DNMT3A DOCK1 EDNRA EGFR EGR1 EGR2 EIF4EBP1 EP300 EPHA6 ERBB2 ERBB3 EXTL3 EZH2 FBXW7

Column: mmc1.docx-0-FGFR1
Genes (29): FGFR2 FIP1L1 FLT3 FOXO1 FOXO3 GAB1 GATA3 GATA4 GCK GNA11 GNAQ GRB2 GSK3A GSK3B HRAS HSPB8 HSPD1 IKBKB IKZF1 IL17A IL1A IL1RN IL6 IRF2BP2 IRF8 JAK1 JAK2 JAK3 KIF14

Column: mmc1.docx-0-KIF5B
Genes (29): KIT KLLN KMT2D KRAS LMNA MAP2K1 MAP2K2 MAP2K3 MAP2K4 MAP2K5 MAP2K6 MAP2K7 MAP3K1 MAP3K10 MAP3K11 MAP3K12 MAP3K13 MAP3K14 MAP3K2 MAP3K20 MAP3K21 MAP3K3 MAP3K4 MAP3K5 MAP3K6 MAP3K7 MAP3K8 MAP3K9 MAP4K1

Column: mmc1.docx-0-MAP4K4
Genes (29): MAPK1 MAPK10 MAPK14 MAPK3 MAPK7 MAPK8 MAPK9 MAPKAPK2 MDM2 MET MIGA1 MKNK1 MST1 MTAP MTOR MUC4 MYC MYD88 MYH9 NF1 NF2 NFE2L2 NFKB1 NFKB2 NFKBIA NLK NOTCH1 NOTCH2 NR2C2

Column: mmc1.docx-0-NR4A2
Genes (29): NRAS NTRK1 PACSIN2 PAK1 PAK2 PDGFRA PDK1 PICK1 PIK3CA PIK3CB PIK3CD PIK3CG PIK3R1 PIK3R2 PRKCE PTEN PTK2 PTPN11 PTPN3 RAC1 RAF1 RALA RALGDS RASA1 RB1 RBBP6 RELA RET RHEB

Column: mmc1.docx-0-RHOA
Genes (29): RIPK1 RNF11 ROCK1 RORC ROS1 SETD2 SF3B1 SH2D2A SIRT1 SMAD2 SMAD3 SMAD4 SMO SNAI1 SNAI2 SOS1 SOS2 SPRED1 SQSTM1 SRC STAT1 STAT3 STAT5B TAB1 TAB2 TAF1 TAOK1 TAOK2 TERT

Column: mmc1.docx-0-TET2
Genes (18): TGFB1 TGFBR1 TNF TNFAIP3 TP53 TRIM28 TSC1 TSC2 TWIST1 ULK1 USP8 VCAN VCL VCP WNT1 ZBTB42 ZEB1 ZEB2
